Source: Rummagene, which extracts columns of genes from supplementary tables. Genes are given as human symbols even where the study used another organism, and not in the table's order.

Genes (7): SIRT1, SIRT2, SIRT3, SIRT4, SIRT5, SIRT6, SIRT7
Column: ijbsv07p0575.nxml--Sirtuin
Caption: conserved NAD+-binding and catalytic core domain, but have distinct flanking N- and C-terminal extensions **1**  Mammalian sirtuins. Abbreviations: p53, tumor suppressor protein 53; Foxo, forkhead box O; Bax, Bcl2 associated X protein; Hif, hypoxia-inducible factor; HSF1, heat shock factor 1; STAT3, signal transducer and activator of transcription 3; PGC-1α, peroxisome proliferator-activated receptor gamma coactivator 1α; NF-κB, nuclear factor-kappa B; TORC2/CRTC2, a transcriptional coactivator for the transcription factor CREB; LXR, liver X receptor; FXR, farnesoid X receptor; SREBP, sterol regulatory element binding protein; PER2, period circadian protein homolog 2; H4, histone 4; AceCS2, acetyl-CoA synthetase 2; LCAD, long-chain acyl CoA dehydrogenase; HMG-CoA synthase 2, 3-hydroxy-3-methylglutaryl CoA synthase 2; IDH2, isocitrate dehydrogenase 2; MnSOD, Mn-superoxide dismutase; SOD2, superoxide dismutase 2; GDH, glutamate dehydrogenase; CPS1, carbamoyl phosphate synthetase 1; CtIP, C-terminal binding protein interacting protein; H3K9, histone 3 acetyl-lysine 9; H3K56, histone 3 acetyl-lysine 56; CtIP, C-terminal binding protein interacting proteinSIRT1SIRT2SIRT3SIRT4SIRT5SIRT6SIRT7

Paper: PMC3101526
